Paper: PMC10855802
Source: Rummagene, which extracts columns of genes from supplementary tables. Genes are given as human symbols even where the study used another organism, and not in the table's order.

Column: ijms-25-01584.nxml-Table_1-Gene_Name
Genes (5): ATF2 GRK1 MFN2 NTRK2 PRKAA1
